Paper: PMC4517395
Gene lists read by software from the paper's tables and supplementary files (Rummagene). Names were converted to human gene symbols, whatever the organism studied; row order is not kept.

Column: srep12537.nxml--Gene_name
Caption: quantitative real-time PCR as described before20. The mRNA expression was analyzed using intron-spanning primers (**Table 2**)  Primers used for quantitative real-time PCR analysisα-SMAB2MCOL1A1COL3A1COL5A1GAPDHHPRTXT-IXT-II
Genes (9): ACTA2, B2M, COL1A1, COL3A1, COL5A1, GAPDH, HPRT1, XYLT1, XYLT2

Column: srep12537.nxml--Protein_name
Genes (8): B2M, COL1A1, COL3A1, COL5A1, GAPDH, HPRT1, XYLT1, XYLT2
